Paper: PMC4393420
Gene lists read by software from the paper's tables and supplementary files (Rummagene). Names were converted to human gene symbols, whatever the organism studied; row order is not kept.

Column: JEV-4-26048-s001.pdf-0-Unnamed_0
Caption: Potentials and capabilities of the Extracellular Vesicle (EV) Array  Click here for additional data file
Genes (17): SFTPD, CD276, CD4, LAMP2, SFTPA1, CD81, CD82, MUC1, ANPEP, CD19, EGFR, CD9, F3, HSP90AA1, MCAM, CD28, CD63

Column: JEV-4-26048.pdf-0-CD106
Genes (16): ANPEP, CD9, GP9, L1CAM, CD82, CD28, CD63, CD37, CD83, CD4, PTPRC, F3, CD276, CD81, CD19, MCAM
